Paper: PMC8800090
Gene lists read by software from the paper's tables and supplementary files (Rummagene). Names were converted to human gene symbols, whatever the organism studied; row order is not kept.

Column: games_v10i1e32331_app2.docx-2-
Caption: outcome (eg, depression and melancholy), and target study design (eg, RCT and clinical trial). **Multimedia Appendix 2**
Genes (14): RPS21 RPS13 RPS15 RPS16 RPS20 RPS17 RPS24 PSMD1 RPS5 RPS19 RPS26 RPS23 RPS18 RPS25
